Paper: PMC12386813
Gene lists read by software from the paper's tables and supplementary files (Rummagene). Names were converted to human gene symbols, whatever the organism studied; row order is not kept.

Column: ijms-26-07699.nxml-Table_1-Gene
Genes (13): B2M, BMAL1, CLOCK, CRY1, MKI67, NFATC1, NPAS2, PER1, PER2, RUNX2, SP7, TOP2A, TPX2
